Gene lists read by software from the paper's tables and supplementary files (Rummagene). Names were converted to human gene symbols, whatever the organism studied; row order is not kept.

Genes (7): CHST14 IL12RB1 SMOX IRF8 CTSC ZIK1 IL17F
Column: jci-136-196536-s108.xlsx-KEGG_2021_Human_table-6-Genes

Paper: PMC12904708
